Paper: PMC10602695 (part 1 of 3)
Gene lists read by software from the paper's tables and supplementary files (Rummagene). Names were converted to human gene symbols, whatever the organism studied; row order is not kept.

Column: Table_1.XLSX-14_CellType_lists-Supplemental_Table_14_Cell_type_marker_lists
Caption: a final data matrix of 3,368 proteins measured across 70 total samples (Figure 1, **Supplementary Tables 1**)  Click here for additional data file
Genes (1113): WDR5B, AHCYL1, CDK11A, C5orf15, RGS22, ABCD3, PFKM, SLC30A10, P2RX6, IQUB, LRRC8A, FAM76B, SMIM8, PAMR1, NPHS1, ARHGAP21, SYT11, CCNO, KRTAP7-1, SACK1B, TXNRD3, PRKDC, TENM3, MGA, TSGA10, CCDC121, AGPAT5, DGKB, ACADM, P4HA3, TMEM161B, HSD11B1, ECHDC1, WASF3, RFTN2, SCP2, EVI5, H3C4, INTU, DRC10, CLK2, MAVS, PYROXD1, SFRP1, SLC20A2, TESMIN, CMBL, BMPR1B, RBPMS2, SORBS1, ZBTB41, PTN, IMPA2, HACL1, NUDT12, ASTE1, EXD1, P4HA2, BCL2L12, ACAD11, LCAT, CUL7, OXA1L, SLC1A3, LATS1, TTC9, NHERF1, POU3F2, NAPRT, DAAM2, PACSIN3, VEGFA, SLC39A12, ZMYND10, KCTD14, KIF24, PLOD2, PIPOX, ETAA1, GPD2, GDPD2, CLDN10, NEK8, RARRES1, DHTKD1, NPHP3, GULP1, MMAB, CTNND2, GCNT4, RNF215, MAP7D3, ITGA7, CKAP5, MYH6, SLC13A1, ETFA, DHX32, TTC14, NPFF, CBS, SLC13A5, SLC1A2, PM20D1, SP6, ZSCAN20, DYNLRB2, GLI1, GABBR1, SYNPO2, HACD2, ZBTB25, ADAMTS19, MMUT, PPP1R3G, PDZRN3, IQCK, GRHL1, CLU, STK38L, FAM120C, DECR1, GABPB2, GRIN2C, FMN2, THEM4, GPR3, CAT, SNTB1, PTAR1, TTC12, LRP4, NXPE4, CSDC2, NGEF, PER3, PTGDR2, SREBF1, DIO2, ARHGEF33, LYRM4, CPE, AMOT, IL33, RIIAD1, ZHX2, FAM181A, BMAL2, FZD2, FADS2, BLTP2, BMPR1A, IVD, MDN1, TMED1, AGL, IGSF1, LHCGR, EGFL6, PRXL2A, RAB30, PPFIA1, LCLAT1, GREB1, GUCY1A1, ARAP2, OSR2, LHFPL6, TGFB2, PPP2R5A, MYO19, SFRP5, PPWD1, SYBU, CWF19L2, HHIPL1, MCRIP2, SLC41A1, EPHB3, NTMT2, FLNC, SPATA17, CAP2, F3, SKIC3, TTLL8, CORO2B, SMYD1, KIF18A, HSPA2, PCSK9, LARGE2, ASPG, PAQR4, BDNF, APPL2, FLOT2, LGR6, TYW2, NSDHL, MAP2, LGALS4, GAREM1, LPP, BAG3, SON, TAF1, DAG1, SPRY2, PTCH1, CREB3L4, PHYHIPL, FABP5, FAM216B, EIF4G3, AMT, BCAR3, CNTFR, GPR37L1, WWC1, LTBP1, PTDSS2, GPM6B, EDIL3, FGA, AK7, TEKT4, CYP7B1, CAPS2, ID3, GSG1L, ARNT2, ADCY2, ELMO2, SNED1, NAA16, DNAI3, ALDH7A1, ENTPD2, CEP350, MTMR11, RAB34, IGDCC4, PPARA, FABP7, TNC, MICALL2, PDSS1, APOE, VEZT, GJB6, DTNA, TECTB, ECHDC2, ITM2C, PC, VWA8, FAM168A, CHSY1, ZHX3, FAM117A, L3HYPDH, MCEE, ABR, LIMD1, JADE1, TEKT5, BMS1, TMEM82, RBM26, PLXNC1, RNF24, CA3, SFXN1, PARD3B, GLI3, PRDM16, LGR4, PLAGL1, RAVER2, PDE3A, PDE9A, ADGRG1, TEX9, PPP2R2B, TRIB2, SYPL2, FOS, NQO1, ETFDH, PLS1, NTRK3, LRRK2, PDZD11, KIRREL2, SLC6A9, NPS, ADORA2B, SMC5, KCTD5, KYAT3, TRAK1, TTYH1, ABCD2, POU2F1, HTRA1, LRRC38, CAPSL, VEGFD, AK4, KANK2, DNAI1, HDHD5, RHCG, CPM, CBLB, MTERF1, ACAA2, OPTC, SPAG8, GLI2, FOXRED1, HMGCR, ALMS1, FAM13C, TMC7, HMGN1, PHGDH, SLC14A2, ARL9, PDYN, ATXN7, RETSAT, DYNC2I1, UQCRHL, CYP1B1, SIGMAR1, TM7SF2, GCDH, PIGM, ACADVL, PEAK1, GPC6, FUT9, ZNF507, PTPN13, HIGD1A, CASP8AP2, ACOT11, NADK, ACADL, ARHGEF12, PKP2, WIPI1, GPR179, AGRN, ABHD3, COL4A5, CBX5, SPATA22, TTC21B, MSI2, LCA5, SCTR, SLC12A4, HES5, EVC2, TRIP11, TMEM176B, TMEM218, SP5, SARDH, PHKB, FBXO2, PLSCR1, TTLL4, GRM5, EHBP1, GLUD1, KCNC4, STK17B, CAPNS1, LXN, HOGA1, ARHGEF18, SLC22A12, ANKRD40, ECHDC3, ARRDC3, ZNF267, SFXN5, ERBB2, ACSBG1, DPY19L3, TMEM200C, RFX4, AP4E1, ENKUR, ITGA6, ECH1, SMPD2, HIF3A, DNALI1, LGI4, SERHL2, B4GAT1, NR3C2, FREM2, PLA2G7, COPRS, MYRIP, CCDC138, TBCE, CLCC1, VPS13C, DDR2, CIMAP1A, L2HGDH, AMPD2, CCDC18, CARMIL1, LIPG, OXNAD1, PRPF38B, SENP1, MYH11, EEPD1, CCP110, BTAF1, SLC26A5, RSPH9, SEC14L2, SLC7A11, PRSS35, GPATCH2, SLC14A1, FGD6, DHRS1, MYOM3, AKT2, ZNF142, RDH5, AIFM3, MFGE8, PPP1R1A, DLG5, VCL, DOCK1, ZBTB20, AGBL2, VHL, TSC22D4, COX6B1, TEKT1, NOTCH2, SEPTIN9, BMAL1, SMDT1, PARP12, LIX1, TRH, FHL1, CFAP263, ST6GALNAC5, ACSS2, GPR156, HECTD2, ARHGAP32, NOTCH3, CTH, BOLA3, RGS7, PDP2, SPARCL1, FBP2, UPP1, CNN1, NR2E1, ZNRF3, TET2, ALDH1A1, SLC25A18, ARHGAP5, TEAD1, MDM4, SPTAN1, LRIG1, SYCP2, RMND1, LIMCH1, TOM1L2, ABHD4, SOX2, NCAM1, CRTC3, ZNF879, C2CD4B, FGFR1, GPAM, GCSH, ECI2, FGF1, GOLGB1, FAM181B, ATP1B2, AMIGO3, UPF3B, SLC20A1, SNCAIP, ID4, CAMK2G, PRDX6, CHD6, LPIN3, CHST2, CA2, SLC25A42, HADHA, ADGRB3, MAP4, CHD2, MYO10, GSTK1, SMO, GPR19, TOB1, CNTD1, SLC26A6, ADAMTS6, BHLHE40, VPS13D, SLC38A3, LRCH3, SLC2A10, ASXL2, PLCH1, NME7, TSKU, VCAM1, IGF2BP3, ACSF2, SAR1B, ANXA9, KIDINS220, GSTM3, FGFR3, CRYM, ATL2, UGT1A6, ADK, DEUP1, GPT, CATSPER2, CCN1, PPP1R3C, YAP1, AQP4, RSPH1, MAOB, EGF, PGGHG, GPC4, ALDH1L1, KLF4, TTC21A, SH3PXD2B, TST, GNAO1, CTNNBIP1, NMB, MASP2, CCDC3, OAT, ELOVL2, PSPH, CBR3, SCARA3, GAS1, EVC, INSIG1, ACYP2, EDNRB, HACD3, FAM20A, NTSR2, RCN2, PPIL6, CDC42EP4, NHSL1, GYS1, INO80D, DHCR7, HS3ST3B1, DDHD1, TMEM259, TNFRSF19, RGMA, LGALS12, EEA1, CFAP65, LIFR, IKBIP, NAT8, SLC2A4, MBOAT2, ACOX1, L3MBTL3, LIPT1, VGLL2, MYO6, RHBDF1, RGS20, CCNA1, AFF1, MKS1, SPATA3, AMER2, PXMP4, JAM2, NUDT2, DBI, NCAN, NCKAP5, DPF3, ALDH4A1, DDO, PKD2, MARCHF2, FGFBP3, AXIN2, SLC4A4, PAQR6, CELSR1, PROCA1, NDE1, TMEM86B, FAM171B, TTYH3, TNFAIP8, SFXN2, CPT2, NPAS3, CFAP44, MORC3, AASS, GAREM2, ZFAND4, AXL, WDR35, PKDREJ, CCDC80, CASKIN1, TIMM21, MAGT1, SCG3, STT3B, NFXL1, IRS2, SLITRK2, NPAS2, ZBTB37, MED12L, NR2F1, DCLK2, OPLAH, IMMT, BCL2, VIT, FAT1, MICAL1, MAST4, DMP1, ZNF112, SIX5, TULP3, CIDEB, CRB2, PDLIM5, CYP4F8, SPAG9, RTN3, PON2, TTPA, GFAP, OLFML1, IGFBP5, DDT, PRKD1, KIF1B, S1PR1, PLXNB1, TSPAN7, KDM5D, PABPC4L, GSTM5, SUOX, HAPLN1, CWC22, RUFY4, TRIM9, FDFT1, MTERF4, RASGRP1, FKBP9, ITIH3, PTPRF, DDIT4L, PARVA, SEPTIN11, GABRA4, SREK1, TRPM3, BDH2, MIER3, ZRANB3, ACTR3B, PDGFC, VAV3, DZIP1L, PDPN, NRARP, MID1IP1, CFAP184, JUN, BCKDHA, ERBIN, BDKRB2, TANK, TNNT3, CCDC60, DRP2, IMPG2, KLHL25, ABCC12, BBOX1, GRM3, ADAMTS3, IYD, ADCYAP1R1, ALS2CL, ALPK1, ARID4A, ZNF449, OR2H2, IGFBP2, NIPAL1, BCAN, FMO4, UCP3, UBE2F, PDK4, GRAMD4, CCDC88C, NADK2, RBM46, FGF2, MRAS, KBTBD11, ZSCAN12, GPX8, EZR, LDOC1, PMM1, IDI1, MAMDC4, PYGB, INCA1, ZFC3H1, PAX6, ELMO3, GPM6A, CHRDL1, LAMA2, THOC2, H3C11, DLGAP1, ATR, ROMO1, SLC1A4, FMO1, KCNE5, DMD, SLC22A4, IFT122, CFAP100, PSD2, PRODH, THOC1, SLC39A14, ALDOC, STON2, ATF7, RBM20, MARS2, SOAT1, LENEP, GPRC5D, MTM1, ACOT2, TRPM7, ATP2B4, ARHGAP42, LRRC52, TFAP2C, OLFML2A, HEY2, KCNN3, DAGLA, FOSB, LENG9, KALRN, PNISR, ZNF799, GSTZ1, THBS1, PLPP3, ANKRD16, NOTCH1, AGT, VEPH1, PAQR8, WDR19, CDC42EP1, CD38, DHRS4, LRTM2, PAX4, MLC1, TPBG, RIDA, KCNJ10, SPAG1, ITPKB, ZFYVE16, PALS1, PALLD, DDB2, CDK5RAP2, RORB, MGST1, IL6ST, SRSF10, MED12, SH3BGRL2, PHF21B, NUDT7, CAPN11, FARS2, RASA2, AHCYL2, SMG1, SORCS2, PTX3, WSB1, MYH14, ABCB9, ALDH5A1, GABRB1, CA5B, CD247, MCC, PTPRA, SLC13A3, XKRX, NVL, POU3F4, DENND4C, BOC, CLYBL, SLC27A1, ZNF839, LENG8, FGFR2, GASK1A, PLEC, ITGA2, RB1, PHKA1, PBXIP1, GLIS3, ATP13A4, CLDN20, EGFR, PTPMT1, SQLE, FAM184A, DLK1, SLC7A10, PRRX2, SPIRE1, NAT2, RANBP3L, GADD45G, ADRA2A, EMP2, TIMP3, NDP, RSAD1, POLR3G, ALPL, GALNT4, MPC1, CFAP52, HERC6, C4A, PLA2G3, ZNF546, PTP4A1, SLC10A1, TACO1, SRSF11, CYBRD1, PRRC2C, EPB41L5, OVOL1, EPHX2, RHOQ, TRPS1, AOX1, SYNE1, ZNF2, TMEM229A, ACADSB, GABBR2, STK36, CMTR2, MMD2, TMPRSS7, FGD4, SOX9, SLC6A11, DNAJC25, SYNM, PREX1, IL15RA, NLRX1, CAPZB, TAGLN, NDRG2, SMC4, SASH1, CFAP43, PCDH10, ALPK3, TNNI3, PLD2, ZNF280C, PRPF39, ADHFE1, CTBP2, LINGO1, TJP2, SLC7A2, GRK3, HEPACAM, ADAMTS5, RASL11B, CTDSPL, NR4A2, SEMA6D, ACSL6, DYNC2H1, CEP43, NR4A3, C3orf52, PDGFRB, FNDC5, RASL11A, NUDT19, NACC2, ANKRD9, PHKG1, PPP1R12A, PLA2G5, FZD10, ZFP36L2, PLCD4, A2M, OTX1, TRAF3, BCL2L15, ZDHHC21, NRCAM, SALL3, CCND2, FICD, PRP4K, CHD9, HYAL1, AGFG2, NR1D1, PAQR7, ACVR1C, ATP1A2, MFAP3L, FRMPD1, BTBD17, SLC25A34, NWD1, ACKR4, GPR63, MSMO1, CPT1A, PTPRZ1, IL18, TCTN3, SORL1, ITPRID2, GLDC, ATAD2B, GJA1, MYH15, FXYD1, MTHFD1, SOX21, WNT7A, LRRC23, ACSS1, TLCD1, VNN1, MYLK2, CHST1, MYORG, PDE1B, PCDHGC5, SLC6A1, CYP4F12, MED7, DNAI4, COX10, ZNF665, SPATA18, SEMA3B, NEXN, ZNF780A, JAK1, MAPK4, KIF1C, ABAT, ROR2, BTD, AGPAT3, LGALSL, ELOVL5, CD44, POMT1, DCLK1, RAPGEF3, P3H1, PXMP2, ITSN1, CSPP1, ALDH6A1, FOXR2, CSGALNACT1, EFNA4, ODF2L, SUCLG2, GLB1L, THBS4, MAMDC2, BAALC, CLEC16A, LONRF3, NR4A1, GABRG1, CCDC157, SLC44A3, FAM135A, ARHGEF26, CFAP418, MMP14, FRAS1, SLC25A21, PAPSS2, PPP1R3D, AQP9, HS3ST3A1, PIKFYVE, TRIL, MSX2, CNN3, NUP93, HGF, PEX2, EHHADH, TPMT, ADD3, NRXN1, CECR2, MTX3, DBX2, PARP3, CA8, TOM1L1, FJX1, CROT, SLC15A2, KLF15, DCTN1, KMT2C, MPDZ, PTCH2, MEGF10, IL17RD, HADH, CCDC90B, LOXL1, IFT140, CDH2, PLCB3, CENATAC, TLCD5

Column: Table_1.XLSX-14_CellType_lists-Unnamed_1
Caption: a final data matrix of 3,368 proteins measured across 70 total samples (Figure 1, **Supplementary Tables 1**)  Click here for additional data file
Genes (1359): PTPRCAP, TMEM179B, COL27A1, ZC3H6, SACK1G, CHMP1B, SUN2, DNAJC13, MROH1, PGPEP1, HRH2, GDPGP1, IL4I1, UBASH3B, TRPM2, VAMP8, TOP3A, CYP4F2, HLA-DQA1, UAP1L1, OSGIN1, MVP, ELF4, IKZF1, HCAR2, TXNRD1, KRT31, ESR1, GPR137B, C1QA, NRBF2, BAZ1A, BIN2, ST6GALNAC4, TCAP, CYTH4, CSF2, LIPH, TAOK3, TMEM86A, FCGR3A, BTG1, NUAK2, IL1R2, PNPLA7, SLC61A1, ARGLU1, SLC35H1, TRIB1, CORO2A, PLOD3, CSF3R, CLEC4A, PIK3CD, EGR1, PLBD1, SLC15A4, RBM47, TREX1, ABCD1, CXCR5, SMCR8, TBC1D13, CSTA, GABRD, CST3, TIFAB, PDLIM4, SGK1, HLA-E, LACC1, NAT9, TNFRSF11A, CXCL10, SAT1, GRN, PTGDS, ADRB2, TBC1D10C, SNTA1, CYB561A3, TSPAN8, SH2B3, CD79B, ZC3H10, MPO, ANKS6, ALDH16A1, GPR157, LIF, MBNL1, LYN, CCL2, PACC1, SLC16A10, MXRA8, IL21R, BIN1, LRWD1, APOC2, RPL10, TGIF2, NCF1, SMAP2, GATM, EDEM2, MAN2B2, IRF1, SNX5, B4GALT5, BRI3, CD200R1, NCOA3, HS6ST1, LYZ, FCGR2B, RNASEL, ABI3, BCAT2, PRKCD, ZYX, EFHD2, BATF3, RNASE2, SNX29, LPCAT2, OR5V1, ATF3, SOCS3, GCNT1, SH3PXD2A, MLXIPL, GNS, CLEC4E, RBM34, LGALS8, EVA1A, CD37, PF4, ATP6V1F, GGT5, WAS, TOR3A, CX3CR1, CD84, TBC1D2B, CD2, HEXA, ST14, SLC11A2, FAM167B, PPCDC, WDFY2, CRYL1, RAB11FIP5, UNC13D, CYP4V2, HCST, C3AR1, ANGPTL7, TREML1, PILRB, KIF15, MGAT1, SQOR, FGD2, RXRB, SCLY, CCR6, VPS18, DNAJC1, PRPS1L1, SIRPA, EGR3, LBX2, MYO18B, PDXK, UBA7, CLN5, RIN3, SLC43A1, NAGA, CD164, ITPKC, DCXR, GNGT2, LRRC39, FNDC7, PECR, ENO3, GBGT1, DHX34, HLA-DRA, PPT1, ARSB, SERPINB8, CTSS, CCL22, TNFRSF13B, DOCK8, C5AR2, GALM, HAVCR2, TPM3, RGS2, RP2, MYBPH, ITGAX, TMEM185B, PTGER1, DEPDC7, MAPK13, PES1, SERPINF2, SRSF9, SMARCD2, COTL1, ADGRG5, CD14, FES, SLC37A2, TLR7, KCTD12, S1PR4, AP1G2, PTPN7, CD6, AP1B1, ANG, COMTD1, OARD1, GALNS, PTGER4, PEPD, PTS, SRSF6, ACTRT3, TNFAIP2, HCK, LRRC25, DUOXA1, CLEC4M, HPGD, DOK3, FEZ2, RAB43, COMMD5, PLD3, IL4R, KLHL38, DGKD, SGPL1, CCDC88B, MYL2, BCL2L1, PUS1, C5AR1, SH3KBP1, MRGPRX3, LYL1, ACADS, ADAP2, BCL2A1, SPCS3, RUNX1, TRAF3IP3, CHST7, XDH, FCMR, CHST12, C19orf38, CTNS, GMIP, AP5Z1, CLEC5A, RGS19, ASB10, SPG21, CTSF, SBNO2, RPTOR, PON3, RRAD, NAB2, PPRC1, CTBS, MOV10, GNA15, PIK3C2A, NEURL3, ASGR2, SOAT2, STARD3, GGH, ZMYND15, MAFB, CXCL16, PIK3R5, AS3MT, CXCL3, NAT1, PLXNB2, LPAR5, CMTM6, TMEM52, FSCN1, TRIM21, ARHGAP25, MS4A6A, SLCO4A1, TMT1A, ATP2A3, GBA1, FERMT3, CD300C, NFAM1, TLR1, SRXN1, NEURL1, TGM1, FNIP2, OTULIN, ARHGEF6, STAT5B, CCL5, RNASE10, IL1B, PFKFB3, CD163, CLEC6A, ARMC5, FUCA1, TRAPPC14, WDR81, CD3E, ZNF697, CDK6, MYOM1, FBXW4, DHRS3, OPHN1, AIF1, NUAK1, CTSH, PPP6R1, LCN2, TICAM2, TGFBRAP1, CD7, SNX9, RUFY1, NAGK, HS1BP3, CLCF1, NHLRC3, ARMC7, COMP, HPRT1, DPP7, PRAG1, ARHGAP30, SLC16A3, NLRP3, NOP2, MPEG1, SLC29A1, RASD2, PDCD1, ZNF296, ARHGAP22, SPATA13, ISCU, IFNGR1, ARHGAP45, CYB5R1, RHOH, RUNX3, PRG2, LAT, GPR132, EPX, SLC5A10, TXNIP, IRF8, IGSF6, BTG2, CLEC12A, GLS, GAB2, DQX1, VRK2, STAT6, CAPN1, CD300A, IL1A, CCDC186, EDEM1, TK2, TBXAS1, N4BP2L1, TTC7A, SLC15A3, RRAGC, TLR3, CTLA4, PTAFR, HEXB, SPNS3, BMF, GRAMD1A, P2RY6, DHX58, NOD2, EID3, BCO2, WDR55, GADD45B, G3BP1, LSM10, MLPH, PTPN6, UGT1A10, LPXN, AP5B1, TNFSF14, SERPINE1, SH3BP2, TRIM14, BATF, NECAP2, GPR34, HPS4, SLAMF1, CDT1, SYK, RAP2C, NFKBIB, RINL, LGALS1, CSF1R, SDC4, ASCC1, MSN, ARHGAP39, TLR2, OTUD1, HEATR5A, SYNGR1, PMM2, EHD4, SLC38A10, ENTPD1, ARRB2, FTL, ARPC4, CSK, STK10, CTSZ, NBEAL2, ANXA4, P3H2, APAF1, C1QB, SLAMF6, MAPKAPK2, INPP4B, PSAP, TICAM1, CCR1, KCNAB1, ADORA3, LACTB2, CKM, GSG1, PTPN1, AKR1B1, ORAI3, C1RL, SLC12A7, CCDC86, CCR3, IRF4, CLN8, OAF, SCPEP1, SASH3, TNNI2, LCP1, TGFBI, TBC1D22A, ACCS, LRRC75A, TWF2, SFT2D1, FAM110A, HTRA2, NHP2, SELPLG, IL36R, SLMAP, XCR1, PLCB2, PLA2G2D, ASCL2, DVL2, RNF114, TIPE2, CD79A, PLAU, ISG15, RNF213, C3, NFKBID, HK2, AKAP10, NME4, DNASE2, SERPINB6, FPR1, GMPR, PIK3CG, B4GALT1, GIMAP1-GIMAP5, SLC35A3, USP25, SYNGR2, GPR18, LRRC3, ALOX5, TSPAN14, MAP3K14, IFI35, MOB3C, JAK3, MEF2C, LY9, ARAP1, MANBA, CASP1, DGKZ, ZFPM1, FRRS1, NFATC2, ITPR3, QPRT, EPN1, ELMO1, IFI16, HLTF, EFR3A, CCR5, CH25H, ARHGAP9, RASSF4, INTS6L, DUSP2, KCNK12, TMEM119, CD101, SPN, DUSP1, TUBA4A, SERINC3, S100A8, STK11IP, SHB, PLOD1, MYO1G, TUBB6, CD4, CERK, LIPA, P2RY12, CABLES1, PTPN18, LRRK1, SUSD3, CCL3L3, ADAM33, GCN1, ADCY7, SAMHD1, CASP4, PSD4, CPQ, DOCK2, NPC2, ZC3HAV1, SNX20, ARHGAP4, BLVRA, ABHD12, STXBP5, SLC9A9, CCL4, IRAG2, RABEP2, LY6D, TNFSF18, MYBPC3, PSMB9, CEACAM1, CRADD, TSLP, ZNF705A, CD19, ARL5C, TRADD, IDUA, RPS6KA1, FOLR2, PLEKHO2, CTDNEP1, TMCO4, IL1RN, LAPTM5, LRP5, STK40, TCIRG1, HSF2BP, RNASE12, RAB27A, TBC1D10A, HEBP1, CAMK1, CYSLTR1, APOBEC2, PLEKHO1, ARL11, MYMK, TFEC, MMP19, PRPS2, TPD52, PPP1R15A, USP35, ZNF703, MYH9, CORO1A, SIPA1, IFNGR2, ROGDI, RAB3IL1, OSM, CTSA, SLC10A6, CDS1, FPR2, LFNG, PSMB8, SLA, SNX17, CD63, LBX1, ENGASE, ITGB3, APBB1IP, CST7, FCER1G, PYGL, CCDC97, PNPO, MYD88, ALDH3B1, TRIM65, GIT2, STAT2, SLC10A3, GPR35, BMP2K, PPT2, TLR6, UBC, PXN, B4GALNT1, IL10, CD86, RELA, LITAF, CFP, CD5, CCL17, TGFBR1, ADGRE1, NRAP, SH3BP1, LSM5, LILRB3, CYBA, CACNA1S, SPP1, CCDC22, CALHM6, CIB1, CD72, SH3TC1, ARPC5, NUMB, PTBP3, RELB, ERP29, STXBP2, EML3, LCP2, ERMAP, GPNMB, STAB1, PTPRJ, PLAC8, DENND4B, SIGLEC1, PAOX, LAIR1, RGS10, ASPH, HERPUD1, ST3GAL2, TNIP2, SKI, CD68, DTNBP1, KCNK6, EPDR1, LRCH4, GPR183, MED11, FGR, PWWP2B, RASAL3, CLEC7A, IP6K3, SLC2A5, PTPRC, VIPR1, SP110, MCOLN2, PTK2B, M1AP, DDX31, SAG, TNS4, CD80, MYO7A, RPS6KA4, PLIN2, BLOC1S5, SLC11A1, UNC93B1, CD300LD, PTGS1, SLCO2B1, FBRS, SUMO3, ALOX15, MTHFR, PLEKHM2, CALHM2, GGA2, LILRB4, SLC66A1, NTPCR, CCR7, SIAE, GALNT12, SAP30, ZBTB32, RAB20, BLVRB, RAB39A, CD53, ALOX5AP, E2F2, TIMD4, TGM2, CA13, MAP1S, MGAT2, AP3B1, MLEC, MS4A7, ARHGAP27, UBE2G2, ABCA9, SLC2A9, NFATC1, MATK, AFP, CAP1, EVI2B, PKN1, EIF4EBP1, PSMB10, FAM3A, RHBDF2, FCRL1, PLD4, TNFAIP3, TEP1, JDP2, PACSIN2, DYRK4, EMP3, SLC38A12, CTSE, SNN, DUSP5, LEFTY1, REL, NLRC4, ARRB1, LTB4R, NLRP1, PMEPA1, PLSCR3, FURIN, PTGR1, ARPC1B, IL17RA, SLC2A8, TLCD2, SOX15, LDB1, BIK, DYRK2, LGMN, PILRA, FMNL3, FYB1, IER3, EBI3, TYROBP, S100A9, RAD9A, NAGPA, RASSF5, PUS10, MAPK14, LTC4S, SLC29A3, CPN1, GNPDA1, LTB, LYVE1, GALT, OSGEP, CNPY3, BLNK, SIGLEC8, TGFB1, C19orf53, VASP, TUBB1, TNFRSF14, GMFG, SMAD3, F13A1, RNF166, APOBEC3B, B2M, VAV2, GPX1, RNH1, ADAMTS16, ATP5F1C, CCDC93, COLGALT1, NINJ1, BCL3, TPST2, IL7R, TOR4A, PHKA2, LIMD2, CRY1, RAPSN, TLN1, TREM2, CLN3, OSBPL11, MAPKAPK3, RPL19, ARMC3, AUP1, DOK2, TSLIG1, RNASE6, P2RX1, FLCN, MAN2B1, SLC7A8, LTF, PLA2G15, LASP1, VPS37B, CCL24, CYBC1, DNM2, CD300LF, P2RY13, ENPP4, CTSV, GOLM1, MYO1F, OASL, CRIP1, FCGR1A, PDGFB, HLA-DMB, DNTTIP1, BTK, B3GNT8, DMXL1, PARP14, HK3, AOAH, MYADML2, SPHK1, ARAP3, ALB, F11R, TLE3, TRIM47, EHD1, NFYA, SLC38A7, ERAP1, CTSC, SLAMF9, SORD, APOBR, IL2RB, RRAGA, TAP2, NUPR1, LRCH1, CRYBB1, ZFHX3, CD180, KLRD1, MKNK1, STING1, HSD17B1, PYCARD, PFN1, HPS6, KCNA7, LRRFIP1, PCTP, CXCR3, SLC30A3, HGSNAT, CD48, IDH2, SLC39A1, TAPBPL, GP9, PPP1R3B, HLA-A, PLAGL2, MYO1C, ZFYVE26, IFNB1, TTC39B, TSPAN33, PNP, SLC7A7, MOB1A, FHL3, STAMBPL1, MYC, ABCA1, OTULINL, WNT11, MNT, TATDN2, CACUL1, CTSD, NFKB2, YKT6, FADD, AAGAB, HMOX1, KLHL36, ALKBH3, SHC1, MGMT, IL10RA, SRGAP2, KCND1, TREML2, TNFRSF17, EVL, TAP1, ZNF385A, SIGLEC10, SRD5A3, CYFIP1, HSPA1L, NPL, SPIC, RNPEP, SCAMP2, XIRP1, ABHD14B, HDC, ATP13A2, SPI1, GPR84, STX11, HPSE, COL6A3, LGALS3, ABHD15, VPREB3, GRK2, CLIC1, OLFML3, SRRD, RGS14, MAN1C1, VAV1, NAGLU, LDHB, C2, ITGAL, ETV3, CNDP2, EPSTI1, SFT2D2, CD22, NFKB1, PLEK, CSF2RB, ANKRD44, RNASET2, MSH5, CLEC4D, CEBPA, ABCC3, ICAM1, TLR9, OLFM4, GDF15, RNF19B, ASL, AMDHD2, ARHGAP17, MRC1, FAM78A, SLFN13, DOK1, LIMK1, RAC2, MYLIP, CAMP, SPHK2, TMEM106A, ZFP36, TNFRSF1B, LAG3, ITPRIPL1, CCRL2, THEMIS2, ITGB2, B3GALT4, PIM1, PHLDB3, KLHDC8B, FOXP4, STYXL2, COX6A2, TENT5B, EGR2, CARD9, CLTA, ICOS, SIGLEC9, INPP5D, CCL13, TMEM219, GLIPR1, TRPV2, BLTP3A, KLRB1, CCR2, RAB8B, CSF1, P2RY2, DTX4, PIP4K2A, CD3D, CERT1, PYROXD2, SNX2, DGLUCY, JADE2, NCF2, FCGRT, POU2F2, SLC36A2, TMEM63A, HSPB3, SLC25A45, ADGRB1, JUND, CEP250, SP140, ICOSLG, SMPDL3B, ARHGDIA, CAPZA1, RAB32, SKAP2, GUCA1A, GLUL, ACOD1, MSR1, ARG1, PLA2G4D, P2RX4, NDST2, HPGDS, SLC46A1, CYTIP, IRAK2, RGS1, TAGAP, PALD1, RPL30, FCGR2A, TRAF5, DENND1C, TENT5C, TPP1, GUSB, LGALS9B, NKG7, ZNF513, NFKBIE, LAMP2, CASS4, AIM2, TNFSF13, CARD11, KDM6B, IL12B, SHMT1, ILDR1, TIFA, HVCN1, GANC, SGSH, WWP2, CLEC10A, GPR65, SLC44A2, IRF5, LGALS3BP, IFI30, TMEM221, ACSL5, PHF23, CD300LB, EEF2K, WDFY4, GPATCH3, SNX8, CMTM7, MTHFS, ARID3B, ZC3H12A, HPN, ITGB5, NAAA, AKNA, ARHGAP19, SLC17A9, RAB17, LDLRAD4, CEBPB, HP, NRROS, RBM38, BID, ORAI1, IL27, NAPSA, TCN2, MTR, GAS6, CFH, LILRA5, PDE3B, PMP22, CLCN5, GBP7, LPCAT3, AGPAT2, MMP9, ID2, MAP2K3, ACOX3, CD83, TREM1, NCF4, KHK, NFE2, RCSD1, CD99L2, DNAJB13, RIPK3, PARVG, ITGAE, PIGV, FBLIM1, RHOB, LY86, STAT1, GSDMD, ARFGEF2, CMKLR1, ZNF691, CYRIB, ARL4C, CSTB, SLC39A4, IL33R, PHYHD1, TLR5, GRB2, SLC16A6, POR, SPG11, TNFRSF1A, NEU1, CTSB, DNASE1L3, MKNK2, BANK1, RHOG, TGIF1, DUSP29, CREG1, PLCL2, FKBP5, ASB2, SERPINF1, MLLT6, RASA4, TMEM120A, ZNF710, SLC36A1, GALK2, IL6R, MAF, CYBB, CILP2, FIGNL2, PLXDC1, CAPN3, VWA5A, TFE3, OAS2, SALL1, CD8B, ARHGDIB, PGGT1B, TMEM202, HTATIP2, PLXDC2, MOGS, NEK6, CDCA4, PIK3AP1, HLA-DOA, CRYBA4, DAGLB, QSOX1, RNASE4, ADA, TAPBP, MPI, DHDH, NAIP, NUP62, IRAK4, ADAM8, CMTM3, HAAO, SLC43A2, HSPA1A, NT5E, IL16, GAL3ST4, GPSM3, SPIB, PLCG2, WASF2, RTN4RL1, PHF11, JUNB, ADAM15, TSPAN32, PLA2G4A, LAT2, RPL3, RILPL2, GLA, NCKAP1L, CD74, ITGAM, NFKBIZ, TRMT2A, HLA-DOB, H6PD, ZSWIM4, SH2B2, RILPL1, TRAF2, SLC25A10, SLAMF8, F9, LSP1, RAB35, TRPM4, MMP12, APOBEC1, IER5, MFSD11, SHKBP1, ACTB, ARID3A, GPAT2, C1QC, COMT, AGA, NMT1, NEK7, UCP2, HCLS1, KCNN4, TNF, ZNFX1, BCOR, TLR8, HLA-DRB5, RXRA, HMGA1, METRNL, RENBP, NCKAP5L, TK1, UMPS, HFE, CDH23, RCAN1, TRPV4, VPS26A, P2RX7
